Paper: PMC9540595
Gene lists read by software from the paper's tables and supplementary files (Rummagene). Names were converted to human gene symbols, whatever the organism studied; row order is not kept.

Column: BIT-119-2794-s002.csv--Gene
Caption: gene list was filtered with a p value cut‐off of 0.0001 (Tables S1 and **S2**)  Supplementary information  Click here for additional data file
Genes (245): ABCA8, ADAMTS18, ADH7, ADM, AKAP12, AKNA, ALDH1A3, ALDOC, ALPL, ANKRD37, ANKRD55, ANXA3, APOA1, APOH, APOL2, AQP3, ARHGEF2, AVPR2, BAMBI, BARX1, BCAT1, BEST1, BMP3, BMPER, BNIP3, CA12, CALB1, CALCB, CALHM5, CCDC42, CCL2, CCL5, CCL7, CCND2, CD79A, CDH6, CDH8, CEACAM20, CELF2, CHAC1, CHRM2, CHST1, CHST4, CIDEC, CLCN1, CLDN3, CMYA5, CNIH2, COL4A3, COLEC10, CORO1A, CRABP2, CSTA, CXCL1, CXCL10, CXCL11, CXCL6, CXCL8, DACH1, DDIT3, DDR2, DDX60, DEPP1, DIRAS3, DLL4, DLX2, DOK5, DTX4, ELF3, EPSTI1, ERC2, ESRP1, EVPL, FAM81B, FGF21, FGF8, FIBIN, FOSB, FOXJ1, FSTL4, FUT1, GABRA2, GLI1, GNAL, GPHB5, GPR87, GTPBP2, HABP2, HDC, HERC5, HOXB9, HRK, HTR7, ID2, IFI44, IFI6, IFIT1, IFIT2, IFIT3, IGFBP4, IGSF23, IL1A, IL36R, INHBE, INSYN2A, IRAG1, IRF7, ISG15, ITIH5, KCNJ13, KCNT2, KLHDC7B, KRT15, KRT17, KRT19, KRT32, KRT39, KRT73, LCN2, LDHAL6A, LDHC, LDHD, LGI3, LMNTD1, LPAR3, LRG1, LRIT3, LRRTM4, MAFB, MIOX, MMP13, MMP25, MMP7, MOCOS, MSC, MX1, MX2, MYCN, MYLK2, MYO10, MYO1G, MYRFL, NAT8, NCR3LG1, NEURL3, NGFR, NID2, NIM1K, NKD1, NPFFR2, NPR1, NTM, NUP210L, OAS1, OASL, OTOR, OVGP1, P2RY8, PAH, PCK2, PDZRN3, PHGDH, PLEKHG1, POSTN, PPP1R3G, PRLR, PRPH, PRSS56, PSAT1, PTCH2, PTGER2, PTGS2, PTPDC1, PTPN6, RAB44, RAMP1, RARB, RASD1, RASGRP2, RDH12, RET, RGS4, RHOV, RIMKLA, RNF43, RORB, RORC, ROS1, RRAD, SCN9A, SEPTIN4, SLC13A1, SLC15A2, SLC17A4, SLC22A15, SLC22A3, SLC2A2, SLC35F4, SLC44A4, SLC6A15, SLC6A18, SLC6A9, SLC7A13, SLFN5, SMIM5, SMTNL2, SNCB, SOCS1, SOCS2, SOX2, SOX3, SPEF1, SPINK5, SPINK6, SPP1, SPX, ST14, STC1, STON2, SYT6, TAGLN, TENM2, TEX101, TFR2, TG, THY1, TM4SF20, TM6SF1, TMEM191C, TMEM72, TNF, TNFRSF4, TPPP3, TRABD2B, TRAF1, TRIB3, TTN, TTYH1, UPK1B, VAV3, VGLL2, WDR38, WNT2, WNT7B, ZNF532
